Paper: PMC7196029
Gene lists read by software from the paper's tables and supplementary files (Rummagene). Names were converted to human gene symbols, whatever the organism studied; row order is not kept.

Column: NIHMS1543400-supplement-8.xlsx-Sheet1-Panel_of_Cytokines
Caption: available from Olink Proteomics Inc. (Watertown, MA, USA). Cytokine panel analyzed is listed in **Table S1**
Genes (82): ADA, ADGRG1, ANGPT1, ANGPT2, ARG1, CA9, CCL13, CCL17, CCL19, CCL2, CCL20, CCL23, CCL3, CCL4, CCL7, CCL8, CD244, CD27, CD274, CD28, CD4, CD40, CD40LG, CD5, CD70, CD83, CD8A, CRTAM, CSF1, CX3CL1, CXCL1, CXCL10, CXCL11, CXCL12, CXCL13, CXCL5, CXCL8, CXCL9, DCN, EGF, FASLG, FGF2, GZMA, GZMB, GZMH, HGF, HMOX1, ICOSLG, IFNB1, IFNG, IL10, IL12RB1, IL13, IL18, IL2, IL33, IL4, IL5, IL6, IL7, KLRD1, LAMP3, MMP12, MMP7, NCR1, NOS3, PDCD1, PDCD1LG2, PGF, PTN, QPCT, TEK, TNF, TNFRSF12A, TNFRSF21, TNFRSF4, TNFRSF9, TNFSF10, TNFSF12, TNFSF14, VEGFA, VEGFC
